Paper: PMC8053042
Source: Rummagene, which extracts columns of genes from supplementary tables. Genes are given as human symbols even where the study used another organism, and not in the table's order.

Column: v1.xml-Table_1-Gene_symbol
Genes (17): ABCF1 ARFIP1 CDK11B ECPAS KRI1 LMNA LMO7 MAP1S MATR3 PNPLA6 RPS6 SERBP1 SLC9A1 SPEN SPTBN1 SRRM2 TOP2B
